Gene lists read by software from the paper's tables and supplementary files (Rummagene). Names were converted to human gene symbols, whatever the organism studied; row order is not kept.

Genes (350): CREBBP, ADH1A, BRCA2, CRKL, BRIP1, FGFR4, NKX2-1, SDC4, FLCN, MTOR, ADH1C, SMAD7, NF2, MYD88, GATA3, NFE2L2, PDE11A, BAX, CDKN1A, PDGFRA, BARD1, PKHD1, KRAS, PTK2, PLK1, HGF, SLC7A8, CDK4, CDA, GATA4, POLD1, GATA6, PMS2, BCR, FBXW7, FLT3, IGF1R, SDHB, GSTM1, ARID5B, ERBB4, ASCL4, CEP57, RAC3, GATA2, FAT1, PIK3R2, HNF1A, MET, NSD1, SDHC, SETD2, NTRK1, SLC3A2, PDK1, CDH1, PRKN, CDK6, PALLD, DAXX, MAP4K3, CDK8, RUNX1T1, ASXL1, PIK3CA, AXL, CDKN1B, SOX1, SMARCB1, CASP8, SEPTIN9, BIRC3, TPMT, FOXP1, SOX14, EWSR1, ARID1A, HNF1B, CCND1, SMO, ERCC5, EXT2, ETV1, KIT, ATM, ATIC, RAD51C, CTCF, FANCD2, MRE11, BMPR1A, CDK10, CTLA4, SETBP1, GNAQ, CDKN2C, AKT2, ARID1B, RAC1, MYC, BAP1, IFNGR1, AR, NOTCH3, FGFR2, CYP2A13, IDH2, PRSS3, SDHA, BCL2, ERCC4, SF3B1, CYP2D6, SLC34A2, PTPN13, SMAD4, PARP2, ADH1B, BRAF, KDM5A, FANCL, ETV6, RAD51B, SMARCA4, SDHD, PGR, APC, KITLG, PBRM1, PRKCI, EPHA3, MAX, IRF2, NF1, MYCL, ATF1, GRM3, CXCR4, CYP2A7, CDKN2B, NKX2-4, ERBB3, IL7R, FANCE, DDR2, ATR, INPP4B, PHOX2B, RARA, DPYD, CDKN2A, NTRK2, RELN, KDM6A, GRIN2A, EPHB2, EP300, NBN, FLT4, MSH2, ATRX, KIF5B, IDH1, MPL, AURKB, CDK12, FGFR3, RAF1, CBLB, AXIN2, EZH2, ESR1, PALB2, KEAP1, FGF19, SMAD2, AFDN, GSTM4, JAK3, PRKACG, CHEK2, FANCI, GATA1, LHCGR, KMT2C, GSTT1, MED12, RHOA, ARAF, EGFR, CYP19A1, ABCB4, EXT1, EPAS1, HDAC2, KLLN, LZTR1, NFKBIA, RAD50, ETV4, NPM1, RASGEF1A, B2M, PRF1, RUNX1, MAP3K1, PPARD, ADGRB3, MEN1, SGK1, MDM2, NCOR1, PAK3, BUB1B, NT5E, RRM1, DUSP2, PRDM1, CHEK1, BAK1, PRKAR1A, EML4, CEBPA, CHD4, PTPRD, LYN, BTK, ERCC1, MLH1, KIF1B, PRKACA, MGMT, AKT3, RAD51D, DLL3, DICER1, RPTOR, MITF, SBDS, RARG, RAD51, MYCN, BRCA1, GNA11, PPP2R1A, HRAS, RICTOR, JUN, AIP, FANCA, AURKA, FH, MYH9, POLH, PIK3R1, DNMT3A, GNAS, MTHFR, PTCH1, ERBIN, CD74, POT1, MAP3K4, BAD, NQO1, JAK1, POLD3, PTPN11, POLE, CBL, CUL3, BLM, AMER1, RECQL4, FANCC, IFNG, JAK2, AKT1, MLH3, CYP3A5, DHFR, MCL1, DENND1A, CYLD, KMT2B, MLLT1, FANCM, ZNF703, NRAS, RB1, MLLT3, FANCF, FOXA1, PDGFRB, MUTYH, MDM4, ERCC3, CTNNB1, NRG1, CUX1, GRM8, ALK, PAX5, NOTCH1, PRKDC, PTEN, NAT1, ROS1, PMS1, IGF2, LRP1B, NTRK3, CDKN1C, BTG2, PRSS1, RET, NOTCH2, EPCAM, FANCG, RNF43, PARP1, MEF2B, ERCC2, EPHA2, GSTP1, ALDH2, CSF1R, MECOM, RAD54L, CCNE1, IKZF1, MSH6, SMAD3, PIK3C3, HLA-A, FGFR1, GSTM5, CYP2A6, JARID2, BRD4, ARID2, LMO1, HDAC9, EPHA5, IKBKE, HSD3B1, FRG1, QKI, PLAG1, MAP2K4
Column: CAC2-43-1312-s001.xlsx-Supplementary_Table_S1-Supplementary_Table_S1_Gene_list_of_the_Geneseeq_Prime_425-gene_panel
Caption: the Geneseeq Prime™ 425‐gene panel (Nanjing Geneseeq Technology Inc., Nanjing, Jiangsu, China) (Supplementary Table **S1**)  Supporting Information  Click here for additional data file

Paper: PMC10693304
